Gene lists read by software from the paper's tables and supplementary files (Rummagene). Names were converted to human gene symbols, whatever the organism studied; row order is not kept.

Genes (361): ABRAXAS2, ACTN2, ADAM12, ADORA1, ADRA1A, AFAP1L2, AKT2, ANG, ANGPT2, ANXA2, APOH, ARAP1, ARF6, ARHGAP29, ARHGAP31, ARNT, ATF2, ATF4, ATF6, ATG14, ATP1B1, ATP2B2, AVP, AZI2, BAG1, BARD1, BBC3, BCL2L11, BECN1, BOK, BSCL2, CA3, CALR, CARTPT, CBLC, CCKBR, CCL1, CCL17, CCM2, CCNA2, CCNG2, CD200R1, CD22, CD24, CD40, CD81, CDA, CDON, CEBPD, CELF2, CETP, CGA, CHEK1, COL1A1, COL4A3, COMMD8, CPNE3, CREB1, CREBBP, CRYAB, CSNK2A2, CTNNB1, CXCL11, CXCL12, CXCL14, CXCR4, CYP27A1, CYP2C9, CYP3A5, CYP4Z1, CYP7A1, DCTN1, DDC, DDX54, DEPDC5, DES, DGAT1, DGKD, DGKE, DGKI, DNAJC3, DNMT1, DUSP16, DUSP8, DVL3, EDNRB, EGR1, EIF3H, ELK1, ELMOD1, ELMOD2, ENAH, ERBB2, EREG, ERN1, ESR1, ESR2, EYA3, F11R, F2R, F3, FAAH, FABP1, FAM120A, FBXO31, FBXO7, FBXW7, FDX1, FDXR, FGF21, FGF23, FGF4, FGF6, FGFR1, FGFR4, FHIP2B, FLNB, FLT1, FNDC5, FNIP1, FOSL1, FOXP1, FSCN1, FYB1, FZD4, FZD9, GADD45B, GALNT2, GCSAM, GDF2, GDNF, GFI1, GFRA2, GHR, GIPC1, GNRH2, GRIN2B, GRIN3A, GRPR, GSK3B, GSTM5, GZMB, HCRTR2, HDAC7, HINT1, HOXD10, HSF1, HSP90AA1, HSPB1, HSPBP1, IFNE, IFT88, IGF2BP3, IL19, IL2, IL21R, IL24, IL36B, IL36G, IL5, ILKAP, IRF1, IRF7, IRS1, ITGA2, ITGA5, ITGA9, ITGB6, ITPKB, ITPR1, KAT5, KCNA3, KIF5B, KLF3, KLF9, KLRC1, KRAS, LAIR1, LAMTOR3, LEF1, LGALS1, LINGO1, LPL, LTK, LY6E, LY96, MADD, MAP3K13, MAP3K4, MAPK8, MARCKSL1, MED16, METAP2, MGMT, MICU1, MID1IP1, MKNK1, MKNK2, MLST8, MPL, MPRIP, MST1R, MTOR, MUC20, MYOC, NCOA2, NCOA3, NCOR1, NDRG1, NDST1, NEK10, NEU3, NEU4, NEUROD1, NF1, NFE2L2, NFKB1, NKX2-3, NLRC5, NPR3, NPVF, NR0B2, NR1H2, NR3C2, NTRK2, OVGP1, OXTR, PAK1, PARVB, PAX7, PDK2, PDLIM2, PHB2, PIN1, PLAAT4, PLEKHG2, PML, PODXL, POLG, POMGNT1, PON2, POU2AF1, PPP1R14A, PREX1, PRKAA2, PRKDC, PRL, PRLHR, PROK1, PTAFR, PTGER4, PTK2B, PTPN5, PTPRB, PTPRO, RAP2A, RBP1, REST, RET, RGCC, RGS1, RGS20, RGS4, RHBDF1, RHO, RIGI, RIT1, ROBO1, RPS6KA2, RUNX2, RXRA, S100A1, S100A10, S100A12, S100A7, S100A9, SATB1, SCARB1, SCD5, SCIMP, SEL1L, SEMA3F, SEMA4C, SEMA4D, SENP1, SERPINF1, SETD7, SGPP2, SH2B1, SH2D2A, SH3BP2, SH3KBP1, SIAH2, SIRT6, SIT1, SKAP1, SLC15A4, SLC35B2, SLC3A2, SLC7A5, SLIRP, SMAD6, SNAPIN, SNX27, SOCS5, SOX11, SOX2, SP3, SPN, SPRR3, SRA1, SRC, SRGAP3, STUB1, SV2C, TAF11, TAF12, TAF13, TAOK2, TBC1D10C, TBP, TBXA2R, TCF7L2, TCIM, TEC, TFCP2, TFF2, TGFA, THEMIS, THEMIS2, TMEFF2, TNFRSF13B, TNIK, TP53BP1, TPSD1, TRAF7, TRIM41, TRIM8, TRIO, TRPV1, TSC2, UBA1, UBA3, UBE2E1, UBE2H, UBE2L3, UNC119, UNC93B1, USO1, UTS2, VAV1, VCAN, VPS39, WIF1, WNT3A, WNT5A, XBP1, XDH, YAP1, ZFHX3, ZNF703
Column: 41398_2022_2135_MOESM2_ESM.xlsx-Table_S13-Unnamed_2
Caption: the morphine-experienced rats and their respective controls were then processed for snRNAseq (see Table **S1**)  Supplemental Tables

Paper: PMC9458645
